Gene lists read by software from the paper's tables and supplementary files (Rummagene). Names were converted to human gene symbols, whatever the organism studied; row order is not kept.

Genes (11): C4A, C2, C6, C3, NDUFB4, C7, C5, NDUFA6, NDUFA2, NDUFA5, ENPP3
Column: 13104_2015_1800_MOESM3_ESM.docx-0-Rat_no

Paper: PMC4693429
